Source: Rummagene, which extracts columns of genes from supplementary tables. Genes are given as human symbols even where the study used another organism, and not in the table's order.

Genes (49): ADM AGTR1 ANGPT2 ARHGAP36 ARX ASPN BDNF C22orf42 CDC20B CLEC2L COL22A1 CPM CROCC2 DCT DLX2 ENTPD2 FEZF1 FNDC9 FOXA1 GALNTL6 GATA3 GBX1 GREM1 GSTA1 GSX2 HDC HHEX HSPA6 IFITM2 INSM2 INSRR ITGA2 LEF1 LGALS1 LHX6 MAP1LC3C NGB PCDHGA7 PTCH1 RIT2 SHH SIX3 SLN SOX6 SPOCK3 TNFRSF12A VAX1 WNT11 ZPLD1
Column: 41398_2019_517_MOESM3_ESM.xlsx-Tabelle1-Supplemental_table_S1
Caption: the autism samples compared with the control samples CTR1-3 (Fig. 5b, c, Supplementary Table **S1**)  Supplemental table S1

Genes (50): ADM AGTR1 ANGPT2 ARHGAP36 ARX ASPN BDNF C22orf42 CDC20B CLEC2L COL22A1 CPM DCT DLX2 ENTPD2 FAM156A FEZF1 FNDC9 FOXA1 GALNTL6 GATA3 GBX1 GREM1 GSTA1 GSX2 HDC HHEX HSPA6 IFITM2 INSM2 INSRR ITGA2 LEF1 LGALS1 LHX6 MAP1LC3C NGB PCDHGA7 PDE10A PTCH1 RIT2 SHH SIX3 SLN SOX6 SPOCK3 TNFRSF12A VAX1 WNT11 ZPLD1
Column: 41398_2019_517_MOESM3_ESM.xlsx-Tabelle1-Unnamed_1
Caption: the autism samples compared with the control samples CTR1-3 (Fig. 5b, c, Supplementary Table **S1**)  Supplemental table S1

Paper: PMC6663940
